Paper: PMC6561293
Source: Rummagene, which extracts columns of genes from supplementary tables. Genes are given as human symbols even where the study used another organism, and not in the table's order.

Column: pnas.201902651.nxml--Gene_pathway_alteration
Caption: = 108 patients who received the ARSI without another concurrent therapy in univariate analysis (**Table 1**)  Association of common genomic alteration with overall survival and time on treatment with first-line ARSIRB1TP53WNT pathwayETS fusionAPCCTNNB1ATMBRCA2BRCA2/BRCA1/ATMAKT1RNF43ARPTENPI3K pathwayPIK3CAPIK3R1PIK3CBBRCA1NEPC scoreAR signaling scoreRB1 loss scoreCCP scoreAR-V7 SRPMAR-V7/ARpromoter1-2AR-V3 SRPM
Genes (14): PIK3CB, PIK3R1, APC, BRCA2, ATM, RB1, AKT1, AR, BRCA1, CTNNB1, PIK3CA, RNF43, TP53, PTEN
